Source: Rummagene, which extracts columns of genes from supplementary tables. Genes are given as human symbols even where the study used another organism, and not in the table's order.

Genes (14): CFD, AGTR1, AFMID, FGFR1, SMO, ACE, SULT1E1, FGFR3, CYP26A1, FGFR4, ABCC4, FGFR2, NR1I2, TTR
Column: 13321_2024_Article_917.nxml-Table_2-AOP

Genes (17): RYR1, FGFR4, CYP26A1, SMO, TTR, AGTR1, FGFR1, ACE, ACHE, ABCC3, FGFR3, AHR, MT-CO1, ABCC4, ABCB11, NR1I2, FGFR2
Column: 13321_2024_917_MOESM2_ESM.xlsx-Table_S5-Unnamed_2

Paper: PMC11539312
